Paper: PMC1894975
Source: Rummagene, which extracts columns of genes from supplementary tables. Genes are given as human symbols even where the study used another organism, and not in the table's order.

Column: 1471-2164-8-140.nxml--Gene_symbol
Caption: levels of various differentially expressed genes between adjacent normal and lung tumors by using **3**  Summary table of Assays-on-Demand ID of 23 genes and 2 internal controls for Q-RT-PCRASKBDB1BCDCA8CKNTD2CXCL5CYP27A1FLJ10540FLJ20530FLJ20605FYFZD4GARPMMP9MSR1PA26S100A2SERPINA3SOX4SRD5A1T1A-2TEKTOPKTROAPDDX5GAPDH
Genes (10): GAPDH, RPL13A, ACTB, YWHAZ, RPL32, HMBS, UBC, SDHA, B2M, HPRT1

Column: 1471-2164-8-140.nxml--Gene
Genes (17): SRD5A1, CYP27A1, PDPN, ARAP1, MMP9, S100A2, MSR1, BUB1B, SERPINA3, CXCL5, SESN1, FZD4, PBK, SOX4, TEK, CDCA8, TROAP

Column: 1471-2164-8-140.nxml--Genes
Genes (17): FZD4, CXCL5, TEK, SRD5A1, MSR1, S100A2, SOX4, CDCA8, MMP9, DDX5, SERPINA3, TROAP, GAPDH, SESN1, CYP27A1, PBK, PDPN
